Paper: PMC10195954
Source: Rummagene, which extracts columns of genes from supplementary tables. Genes are given as human symbols even where the study used another organism, and not in the table's order.

Column: 12672_2023_693_MOESM12_ESM.xlsx-geneCoef-Table_S5_9_Pivotal_genes_and_respective_coefficients
Caption: Supplementary file12
Genes (9): CXCL17, DKK1, ENPP5, ESYT3, IRX5, KRT8, MELTF, PLEK2, RHOV

Column: 12672_2023_693_MOESM11_ESM.xlsx-Sheet1-Table_S4_Differentially_mutated_genes_between_the_NEDI_low_and_high_subgroups
Caption: Supplementary file11
Genes (571): A4GNT, AASS, ABCA13, ABCB1, ACBD5, ACKR1, ACTL6A, ADAM10, ADAM12, ADAMTS12, ADAMTS3, ADAMTSL1, ADD2, ADGRB3, ADGRG3, ADGRG7, ADH4, ADRA2A, AFF1, AGAP6, AGRN, AK5, AKAP9, ALDH1B1, ALMS1, ALPK2, AMACR, ANK3, ANKRD27, AOX1, APBB1IP, AQP9, AR, ARHGAP32, ARMC3, ASAH2, ASTN1, ASTN2, ATAD2, ATM, ATP1A2, ATRNL1, BAZ1A, BBX, BCAS3, BCL9, BMP3, BPTF, BRCA2, BRD4, BRD8, CACNA1E, CACNA1S, CACNG2, CAMK2D, CAMK4, CAPN11, CAPRIN2, CARD14, CASD1, CATSPERT, CAVIN4, CBFA2T3, CBL, CC2D2A, CCDC185, CCDC73, CCER1, CCKBR, CCT6B, CD163, CD86, CDH18, CDH23, CDH4, CDH7, CDK13, CDS2, CEBPZ, CELA3A, CEMIP2, CFAP161, CFAP251, CFAP299, CFAP91, CFH, CHD6, CHD9, CHFR, CHST1, CHSY3, CIROZ, CLCA4, CLDN8, CLVS1, CMTR1, CNBD1, COL11A1, COL14A1, COL24A1, COL4A6, COL5A3, COL6A6, CPNE6, CPT2, CPXCR1, CPXM2, CRB1, CRYBA2, CSMD3, CSNK1G1, CSRNP3, CTNNB1, CTPS1, CUEDC1, CXCR2, CYP2B6, DBX2, DCC, DCLK1, DCST1, DDX49, DEFB121, DENND2A, DHX32, DHX37, DIAPH2, DIDO1, DIS3, DMD, DNAH11, DNAH17, DNAH2, DNAH5, DNAH7, DNAH8, DOCK10, DPP4, DPYS, DPYSL3, DPYSL4, DRC1, DSTYK, DUSP26, EEF1AKMT4-ECE2, EEF2K, EGFLAM, EHBP1, EHMT1, ELAVL4, ELN, ELSPBP1, EPSTI1, EPX, ERLEC1, ESCO1, ESX1, ESYT2, EYA1, EZH2, F13A1, F5, FAM13C, FAM186B, FAM91A1, FAR2, FAT4, FBLN2, FBN3, FBXO4, FEV, FEZ1, FILIP1L, FLG, FOXL1, FPR2, FRMD7, FSCB, FSHR, FTSJ1, FUT1, FYB2, GABRA2, GABRA6, GABRD, GABRG3, GAL3ST4, GATM, GCC2, GDPD4, GLI3, GLIS1, GPC6, GPHN, GPR101, GPX7, GRIA4, GRIN3A, GRM1, GRM3, GRSF1, GZMA, H2BW1, H6PD, HECW2, HGFAC, HNF4A, HNRNPA1, HOATZ, HSD11B1, HSP90AB1, IBSP, ICE1, IFNA1, IFT172, IL17F, IL4R, IL6R, IMPG2, INPP4A, INSC, INTS6, IRAK3, IRX2, ITGA6, ITIH5, ITPRIP, JCAD, KCNB2, KCNC2, KCNH2, KCNJ8, KCNK18, KCNQ5, KCNS3, KCNT1, KCNU1, KDF1, KHNYN, KIAA1755, KIF4B, KLF10, KLHDC10, KNG1, KRT10, KRT24, KRT71, KRT75, KRTAP10-10, KRTAP10-3, KRTAP10-9, KRTCAP3, LAMB4, LCE2A, LCTL, LECT2, LGALS9, LHX8, LIMCH1, LINGO2, LIPC, LIPF, LRFN2, LRP1B, LRRC32, LRRC4, LRRC49, MAF1, MAGEB4, MAGEC2, MAN2A1, MAP3K3, MARF1, MET, METTL13, METTL18, METTL4, MFAP1, MFN1, MFSD2A, MGAT4C, MGAT5B, MIDN, MIGA1, MIS18BP1, MLIP, MMEL1, MN1, MOCOS, MORN1, MPPED2, MROH2B, MS4A7, MYBPH, MYH11, MYH15, MYH7B, MYH9, MYLIP, MYLK, MYLK4, MYMK, MYO18B, MYO1A, MYO1B, MYO1C, MYT1L, N4BP1, NAV3, NCF2, NCKAP1, NCKAP5L, NCOA1, NCOA3, NEK10, NELL2, NKTR, NLRP12, NLRP7, NLRP8, NNT, NOC4L, NOS1, NPAP1, NR1H4, NR2E1, NRXN3, NSF, NSMAF, NTRK3, NUP210, NUTM1, NYNRIN, OBI1, OLAH, OLFML1, OR10H5, OR10K1, OR11A1, OR11L1, OR13A1, OR2L13, OR2M7, OR2T33, OR4A5, OR4C16, OR4C46, OR4N5, OR51F1, OR56A4, OR5B21, OR5K4, OR5M10, OR5M11, OR5M8, OR5T1, OR6C2, OR6X1, OVCH2, OXSM, OXT, P2RX1, P3H1, PACRG, PACSIN1, PCCA, PCDHB12, PCDHB14, PCDHGB3, PCDHGB7, PCF11, PDE1B, PDGFA, PDZD8, PEG3, PHF20, PHF8, PHOSPHO2, PIK3CB, PIK3R5, PIWIL1, PIWIL2, PLA2G4A, PLCL1, PLEKHH2, PLPPR3, PLXDC2, PLXNC1, PNLDC1, PNLIPRP2, POU3F4, PPIG, PPIP5K2, PPM1D, PPP1R15B, PPP2R5E, PRDM13, PREX2, PRG4, PRKCE, PRMT6, PROKR2, PRPF38B, PRRX1, PSD2, PSG7, PTBP2, PTGER2, PTPRN, PTPRU, QARS1, QNG1, RABGAP1, RAD54B, RARS2, RASA3, RASAL2, RB1, RBAK, RBP3, REG1A, REG1B, RELN, RHOBTB2, RIOX1, RNASEL, RNF213, ROS1, RPE65, RPH3A, RPS6KL1, RUNX1T1, RYR2, SCN4A, SCRIB, SEC24B, SENP2, SENP6, SEPTIN5, SERPINB7, SETD2, SHANK1, SIGLECL1, SIPA1L1, SIT1, SKAP1, SLAMF9, SLC12A2, SLC12A7, SLC22A11, SLC22A25, SLC22A6, SLC24A2, SLC24A3, SLC24A5, SLC26A5, SLC38A8, SLC39A6, SLC44A5, SLC4A7, SLC6A16, SLC9C2, SLIT3, SMARCA1, SMARCC1, SMG5, SNX25, SP3, SPAG17, SPATA31A1, SPATA31G1, SPATA31H1, SPEN, SPNS3, SPON1, SRCAP, ST6GAL2, STK11, SULT1B1, SUPT20HL1, SUSD1, SYNRG, SYT10, TAAR6, TACR3, TAF2, TARS2, TAS2R19, TBC1D21, TBC1D22A, TCN1, TDRD1, TEC, TECRL, TLL1, TLN1, TMC4, TMCO2, TMEM200A, TMTC1, TMTC3, TNFAIP6, TNIK, TNN, TNNT3, TNR, TNS2, TP53, TPTE, TRAF3IP3, TRAM1L1, TRIB2, TRPC4, TRPC6, TRPV6, TRRAP, TSBP1, TSNARE1, TTC7B, TTLL12, TTLL2, TTN, TUBA1A, TUBGCP2, UACA, UBE3B, UBE4B, UBQLN2, UBR1, UGT2B15, UNC13C, UNC5A, UNC5B, UNC5D, UNC79, UNC93A, UPP2, URI1, USP11, USP31, VIPAS39, WBP2NL, WDFY3, WNK2, WNT10B, WWC1, XCL1, ZBTB20, ZBTB7B, ZDBF2, ZFAND1, ZFC3H1, ZFHX4, ZFP57, ZNF114, ZNF215, ZNF223, ZNF227, ZNF280B, ZNF440, ZNF451, ZNF516, ZNF526, ZNF536, ZNF556, ZNF676, ZNF677, ZNF777, ZNF780B, ZNF816, ZZZ3
